Paper: PMC1697826
Source: Rummagene, which extracts columns of genes from supplementary tables. Genes are given as human symbols even where the study used another organism, and not in the table's order.

Column: 1479-5876-4-50.nxml--Gene_symbol
Caption: Using nucleotide arrays, we generated gene-expression profiles for 4**3**  Top 35 probes whose increase in expression is significantly associated with shorter survivalMCM3GJB2PYGLMYO10TRIM32C20orf129DCTEFHD1CSPG4M-RIPKMO&OPN3*SOX8KIAA1026BCHEGAS1SLC16A1MYH10FDFT1RGS12PRKCEADAMTS5NEO1CHEK1P15RSBNC2PARVAC14orf109ESTDHFRSTK39
Genes (27): ADAMTS5, DHFR, GJB2, CHEK1, CSPG4, SLC16A1, FDFT1, DCT, MPRIP, NEO1, RPRD1A, PRKCE, GAS1, MYH10, LYSET, MYO10, BCHE, EFHD1, PARVA, BNC2, MCM3, SACK1D, TRIM32, PYGL, STK39, SOX8, RGS12
